Paper: PMC11532235
Gene lists read by software from the paper's tables and supplementary files (Rummagene). Names were converted to human gene symbols, whatever the organism studied; row order is not kept.

Column: CNS-30-e70083-s003.csv--gene; CNS-30-e70083-s001.docx-0-mRNA
Genes (5): CPT2, ECI2, MCCC2, OXCT1, SUCLG2
